Source: Rummagene, which extracts columns of genes from supplementary tables. Genes are given as human symbols even where the study used another organism, and not in the table's order.

Genes (12): UGT1A1 DPYD HLA-A CYP2D6 CYP2B6 CYP2C9 SLCO1B1 CYP3A5 HLA-B CYP2C19 VKORC1 TPMT
Column: bmjopen-16-10-s001.docx-4-Gene_1

Genes (7): HLA-B NUDT15 CYP4F2 CYP2C19 CYP2D6 SLCO1B1 ABCG2
Column: bmjopen-16-10-s001.docx-4-Gene_2

Genes (14): CYP4F2 CYP2B6 CYP2C9 DPYD CYP3A5 CYP2C19 TPMT CYP2D6 NUDT15 UGT1A1 ABCG2 SLCO1B1 VKORC1 CYP1A2
Column: bmjopen-16-10-s001.docx-5-Gene

Paper: PMC13646959
